Paper: PMC12177066 (part 5 of 7)
Gene lists read by software from the paper's tables and supplementary files (Rummagene). Names were converted to human gene symbols, whatever the organism studied; row order is not kept.

Column: 41698_2025_963_MOESM2_ESM.xlsx-Data_15_WTA_univariate_stats-Unnamed_7
Genes (1647): GALNT13, CLIC4, GBX2, GSDMB, PARVA, CLMP, GSPT1, DCBLD1, TMCC1, CTNNB1, ITGAV, TMEM176A, TMEM151A, MAJIN, ABTB1, PEX1, IRF2BPL, SPOP, FLII, ZMAT5, ARHGEF17, C17orf58, LAMB1, SPECC1, BRI3, CTBP2, MUC7, MEF2C, MT1M, DACT3, AGXT, SERINC3, GRM2, NNMT, ELOVL4, TCP11L1, TMCO1, SPHK2, TRHDE, GALNT3, SLC35E1, HNRNPUL2, TIPARP, VCL, ZNF215, SLC25A43, CMTM6, FLNC, S100A13, VCPIP1, CD63, LIPA, CYP7A1, BCAR3, ADGRG1, DBI, PACS1, ZFAT, YIPF5, RDX, RPA1, C1QTNF6, UBE2W, PTTG1IP, EIF4A1, RRM2B, COL5A2, RPL7A, UBE2V1, OR51I2, TCEAL4, ATP5MK, GLCCI1, MSRB2, RARB, HES5, RPL10L, TMEM123, SEC23A, CT47B1, TENM2, NBN, SF3B2, PRSS23, ZNF428, P2RY14, TPM2, NPIPB2, ZNF703, GALE, TSPAN15, NDRG1, MYO1E, RAD9A, RAN, SFI1, PFKP, MMP2, MTDH, TPI1, ICE2, SLC16A3, RPL9, COL5A1, CIBAR2, RHOC, TGFB1I1, GLUL, RPS18, YEATS2, C10orf105, DEK, EIF3E, BGN, EIF2D, MRC2, PNO1, TUT1, MAGI1, IRAK1BP1, CYTH1, RPL26, TPM1, AIM2, MARVELD2, TSPAN16, LRRC18, DEPP1, CDK6, ARL6IP5, CFL1, RUNX1, STX16, PAPOLA, STIMATE, PGM1, SEC61G, WFDC9, DST, ANXA2, LMCD1, TMEM102, ITGB1, SEC31A, PDIA4, SBF1, S100A11, OGFOD2, ORMDL3, ULK3, PKIG, NACAD, MTSS1, ARSD, RAB13, ZNF276, RAI14, BICRAL, ARHGAP1, TNS2, PAPSS2, UHRF2, HSF1, SERPINB6, ACVR1, SDCBP, RIPK2, NR2F2, DPY19L4, ZNF366, PAIP1, RPL30, MTFR1, ATP5MF, ATXN10, DMAC1, CD19, NCOR2, RASA4, TTC24, MELK, FAM32A, CDK16, COLGALT1, RHOQ, GOLGA5, PTCHD4, VEGFD, MUC4, ARHGEF40, VSTM2B, DNAJA2, LRRC43, ID3, GYG1, APIP, SOHLH1, MASP1, MFGE8, TOM1, PSMG2, VGLL4, SRI, CZIB, DFFA, SFRP2, PABPC1, COX8A, CRIP2, HES4, SPHKAP, NUDT21, PLOD3, DDX20, DBN1, BATF, SPINK2, INF2, GTF2IRD1, QSOX1, PACSIN2, CMPK1, ADAMTS14, RPS9, VSIG1, SLF2, IL6ST, GDE1, PCBP3, TMED6, STAMBP, MMP7, WRNIP1, ESM1, CASP12, SEC14L2, SIAH1, UROD, NKG7, XYLT2, DKK3, TNFRSF19, ADAMTS16, C12orf57, CETN2, ATP6AP1, WDR18, RCN3, VIM, CRYAA, LYPLA2, FLT3, METTL4, MS4A15, INHBA, TYW3, EVX2, COL4A2, NEFM, CLIP3, MRPL49, OST4, MSANTD3, COMMD8, MTA1, FOXJ3, CDC42, LRRC32, ST6GALNAC2, CALM1, VRTN, MOB1A, MED16, TARM1, SHOC1, BACE2, NAGA, YWHAB, C1QA, TUBB, CYB561D1, NUTF2, SUB1, FRYL, CAPRIN1, TOMM5, TFCP2L1, ERRFI1, PTCHD1, UQCRB, TMEM208, RPL31, CFL2, LRRC59, RPL8, KRT18, NACC2, NUDCD1, KTN1, LPAR2, ZNHIT1, DDIT4, MYL9, ZNF329, STYK1, PPME1, PRKAR1A, FZD6, TGFBI, ACTR2, SPATA13, RAG1, AP2S1, ZNF280D, RNF181, MYL6B, TSKU, SNX6, PDZD8, SAV1, TSNAXIP1, LAG3, OPTN, BAIAP2L1, TGFBR2, TIMP2, RMDN1, HNMT, HSPB1, SERPINE1, SZRD1, RIPK3, F8A1, DOCK9, COL4A1, VASN, RPS10, NRBP1, VILL, RAP1A, DCBLD2, ZBTB32, ZNF112, LIPN, HSBP1L1, RUSC2, ZNF407, EXT1, RER1, PAF1, OR8B2, SULF1, TMIGD2, C22orf39, PRRC2A, MPRIP, PSMC2, PABPC4L, SEPTIN5, ITGA1, NRBP2, NDUFS5, UBE2E1, PAFAH1B2, CDH11, GUCY1A1, ATAD1, FEM1C, DYNC1H1, NDUFV1, LRATD2, MAGED2, PTRHD1, OLR1, ASIC3, CERCAM, SULF2, CD59, SIRPG, ATG14, DHRS3, EIF3H, RPL37, MEMO1, GJA5, TSPO, PTPRK, HYAL1, HAS2, CDC42EP3, MAGEB18, NKRF, ZNF362, GLMP, DUSP3, NTAN1, MECOM, SPARCL1, PIGO, TAAR6, ADAM10, TMEM63A, ZNF749, PHLDB1, SPCS3, RACK1, SLC22A7, AGTRAP, PKIA, SLC39A14, B3GALT4, ESRRG, HYI, GNGT1, TM9SF1, PI16, CRYAB, TERF1, NME8, MAP4K1, CTSL, KCMF1, NDUFS7, HGF, GFY, KDM2A, BCL10, VDAC1, LAPTM5, SYVN1, FBXO2, FNDC3B, CRHR1, CTNS, ECE1, YIF1A, KDELR2, TUBA1C, HIP1, MZB1, RPL35A, GRK6, PRICKLE2, CD3E, EMP1, BACE1, RTN4, OR9Q1, SERPINB8, MDK, ACTA2, DACT1, ZNF708, DLGAP4, SH3GLB1, ANAPC11, PPP1CA, ADD1, DYNLRB1, LGALS1, SDHB, GOLIM4, MYL6, ANXA5, TNS1, ZMYM4, SIRT3, ZFP36L2, OR1I1, CHP1, RTL8C, MSN, GATA2, THOC7, EIF4EBP1, FN1, STC1, ADAMTS2, DCTD, SH3KBP1, SNRPE, GRHPR, CENPL, FAM114A1, TMEM200B, SPATS2, TRIM71, P2RY8, VDAC2, UQCR10, PRR7, KCNN2, MSI1, IGF2R, ATP5F1D, OR6V1, ZFAND3, NT5E, ATP6V0E1, DNPH1, GPC4, QPRT, SH3PXD2B, KDELR1, DEFA4, KDELR3, SNX4, TM9SF3, ADRB3, MARCHF7, TKT, LSS, ENC1, MICAL2, ZSCAN18, SNX7, RPL7, SLC5A8, YWHAE, COL9A3, CNN3, INSM1, MDH1, TNNT3, KANK2, TES, LAMA4, DUOX2, ZFAND1, FAM162B, TSPAN3, EMC2, CCDC66, TNXB, TGFB1, OSBPL1A, IZUMO1R, OSBPL8, OTUD3, CHCHD10, C19orf73, APOC2, FKBP1A, AIDA, CNOT12, SPIRE2, CCR7, WASHC5, CEP131, SGPP2, DYNC1I1, GLYATL2, NEB, CPA3, UCN, CCSER2, LRP1, PHC2, UACA, HSH2D, AK2, MEAF6, PMFBP1, THBS1, EEF1A2, PDLIM5, ITGA3, CLEC18C, RPL24, MT1X, EML4, GSN, INSL6, BRMS1, SERINC2, QKI, TIMP3, BLZF1, CXorf66, MMP11, PDGFRB, MZT2B, DPYSL3, NOP10, TPST1, LEPROT, INTS8, IL3RA, LCE2C, GSTO1, DSTN, OR9A2, IFNA14, PRPF8, SORBS2, TMEM256, WDFY1, CNBP, ZNF524, F5, SDC4, THBS2, ARMS2, KIAA1549L, TAF13, IGSF22, CD99, MDFIC2, EPHX3, NAP1L5, GUCY1B1, SPATS2L, AKT1, VTI1B, BLOC1S1, RASGRP1, PDLIM7, TRPM3, ANKH, SHARPIN, HSPG2, PLA2G4D, CAPZB, TXK, ANXA11, SNAI2, ENAH, ZNF37A, OR2T8, RTKN, CHMP5, SERPINB10, OR5D14, MPG, SNAP25, WLS, LAT, KLF7, ACTR3, EMP3, CABP2, PLXND1, ACSM3, ACTC1, EPB41L2, COL6A2, CTIF, EFCAB13, PDAP1, EBAG9, PSMD2, TEAD2, CCDC174, STMP1, PPFIBP1, HIC1, CTSA, CCNL2, LAMTOR2, YTHDF3, SCP2, CHST11, CYP4F22, APOE, STYXL1, RAB2A, SPRED1, TMEM179B, COL1A1, PES1, PPP2R1A, IL38, PPP1R14A, CYB5R3, ATP6V1H, S100A10, AP3S2, HPRT1, TXNL1, ZNF280A, KCNN4, OC90, DEF6, P4HA1, IMP4, REST, PCMTD1, KDM4D, CFDP1, ZNF793, TOP1MT, CACUL1, CDH7, MAZ, SERPINH1, GNA13, CD81, AFMID, SLC26A8, JAG1, TKTL2, RRS1, BCL11B, DUSP10, ATP6V1E2, PRPS1, NOBOX, PPIB, TMEM65, YDJC, EGFR, SLC2A4RG, ZFP36L1, AGBL2, PCBD1, MAK16, PLAG1, STARD3NL, RPS27L, UBE2V2, STAG2, LOXL2, PLEKHM2, RPL36A, B4GAT1, RPL35, CIAPIN1, TEX14, PPP1R14C, VAPA, NDUFS8, PGRMC2, CTSZ, KCNIP2, SERF2, REM2, PLEK2, KPNA5, CD109, RHOA, FOXS1, CAMSAP2, MFSD12, FAM86B1, CRYGA, RNF130, HSP90AA1, C5orf46, LTA4H, FARP1, MYOT, MARCKSL1, CALU, MAP3K8, IKZF1, KCNJ13, WDR35, CLASP1, EVA1B, MYL12A, LIG4, PPP2R2D, MDFI, LGMN, PCMT1, SPHK1, DAB2, PTMS, MRPL11, AQP6, CARMIL1, RMDN2, MTMR1, ANO6, CRYGB, GADD45A, YY1, AKT3, ZFP14, TINAGL1, FAM20C, EGF, ADRB1, POLR1D, IGFBP7, CAPN2, PARPBP, MAP3K20, BUD31, NSMCE1, ITGA2, CCT3, TNRC18, DNAL4, RFNG, TMEM141, LY6E, DYNC1LI1, CDK5R2, PEX2, CDC42BPB, GPX1, RCAN2, TLN1, VAMP3, RALY, FCRL2, HEYL, CEP112, COX7A2L, PKP2, EIF3I, ZNF576, CBLIF, ATP5PD, TM4SF4, SPG21, MEF2B, OR8H3, AKNA, HEXA, OR13H1, APOC1, RAB1B, ACTN1, CTHRC1, SNTB1, EIF2S3B, LRRC55, DDRGK1, NME4, CCT5, SUV39H1, ASIP, CIBAR1, CCDC125, VPS35, SUMO3, NCF4, APP, ITGB4, MAP4K4, SART1, CDK2AP1, CA14, BPIFB6, ITFG1, RASSF5, PGLYRP2, FLNA, RPS8, LIX1, TMEM230, PRDX5, DNAJC25, ZMAT3, CUEDC2, SLC25A35, GRINA, TRAPPC1, KLF6, AMIGO2, SMOC1, DECR1, P4HA2, PSORS1C1, PTGFR, NOTCH2, PRRC1, NPC1L1, TATDN1, GARS1, POLR3E, FFAR3, RRBP1, COPS5, CPNE3, TPK1, RPS21, UBN2, AUP1, NR3C1, SLC9A1, IGBP1, TNFRSF1A, FLT3LG, DOCK7, OLFML1, SORBS3, HROB, TMEM14C, ARHGEF18, PDLIM4, IL4, YAP1, BMP1, FSTL1, LHPP, ARHGAP21, EFTUD2, LIF, BIN2, NCDN, ACSL5, AP2B1, SELENOW, MMP14, GPR87, SEMA4D, ARHGAP29, DET1, CLTC, SST, FKBP9, BANF1, PTPN11, CIDEC, CDK14, UBTD2, RBBP9, ATP6V1F, PFN1, ZNF16, GABARAP, PANX3, PDIA6, HEBP1, SEC61A1, TPD52L2, NXN, PARP15, SIRPB2, TCEA1, SLC22A9, CDK2AP2, MRPL13, ELAVL1, SCUBE3, TAX1BP3, VIRMA, CAPN3, ADAMTS4, BIN1, TWNK, PTDSS1, RGS4, FOXP1, MCFD2, ECHS1, ZNHIT6, ASPH, ADIG, PAQR6, C17orf100, RPL28, C4orf50, RPL14, CASP7, MAOB, INSM2, SSX2IP, GNB2, SNX25, VCAN, MGP, GDPD3, PGK1, C1QB, TAAR8, CPHXL, YBX3, BCKDK, CNN2, JOSD2, SYNRG, CALD1, C19orf81, SNRPG, SRD5A3, ASB9, RPP25, SEC11A, ESPL1, MESP1, HTRA2, DOCK1, COX7A1, MFNG, RBM18, CLTA, SPIB, MMRN1, TYROBP, SHH, CKAP4, CAMK2D, GPI, DNAJA1, PRPF39, OR56A3, CCT4, TM4SF1, COX5B, ZNF106, REL, WWTR1, YWHAZ, TCIRG1, CCDC32, CD200R1L, LAMP1, RAB3D, APEX1, OR10G4, TBCA, BDH1, HSD3B7, OR5W2, MSLN, SMPD2, SPTBN1, ELF4, SOX9, B4GALNT2, SCD5, ADCYAP1, PABPC4, LITAF, TIMM44, BBX, LIMD2, RPS20, PLXNB1, SYNGR4, HSP90B1, MAF1, ZNF532, ZC2HC1B, RNF157, B3GAT3, SYBU, CCDC89, SDF2L1, FHL3, DNASE1L3, NAP1L1, ATL3, DCAF13, CNP, AMT, PROZ, TIE1, RNF139, NUCB1, RAMP1, CHMP2A, CEP76, BTBD17, CLEC1A, AP3S1, SOX21, RPS3A, RPS11, OR4K5, CAVIN3, SOAT1, FUT1, NEK6, IPO7, PDPN, ARHGAP12, PIGG, SETBP1, SASH3, DNMBP, CIART, SLC52A2, KLHDC10, KCNJ11, YWHAH, MFSD6L, RPS24, C2CD3, BMP8A, OAT, SUMO2, TNNI2, POSTN, LASP1, CHI3L1, TMED7, POLE4, NT5DC2, JKAMP, CATSPERD, BLOC1S3, ITGA8, EPHA10, CTSH, ASAP1, MRAP2, TNNT1, INSL5, RCN1, ARPC3, CNTNAP3, SMIM30, ZNF148, WDR97, TANC2, MYO10, OPCML, PLBD1, ALDOA, AMHR2, SMIM17, MAP4, HP1BP3, DPP4, PPDPF, SSU72, TMEM170B, MXRA7, HDLBP, SERPINB12, RTP5, RBMS1, TAGLN, LRRC8E, SMYD3, TMEM200A, MTHFD1, SMR3A, TXN2, RAP1GAP2, MAN1C1, CD5, BLVRA, SNX2, OSGIN2, ATP5F1E, OR5H15, CRLF2, EFR3A, RPL18, AHRR, LDHA, CD7, GNAI3, NCOA3, MYOZ3, NSMAF, RPL22, FILIP1L, RAB31, MAP9, HGSNAT, STC2, CYC1, CGAS, FNIP2, TPGS2, CD247, SNX21, YBX1, RUBCNL, SLCO1A2, SRPX2, OLFM3, SATB1, PLEKHG3, CD3D, ZYX, IFITM3, TRPS1, TSACC, SOX4, WWP1, NFIC, CTSB, GINM1, ARL2, PTGES2, ANGPTL2, NHLRC1, ASB3, SGCB, CATSPER2, USO1, AXL, CCNG1, FOXN1, PPP1R1B, CACNA1A, CPA6, YPEL4, PSMA2, RBMX2, RAD54L2, ATP6V0C, BPHL, NEK5, UBE2B, SKP2, NETO2, LCN15, BIK, FLOT1, UBAP2, OCRL, TRAM1, ATP6V1B2, RPS4X, PSENEN, LCK, IGFLR1, CAPNS1, PLXDC1, ITGB6, DAPK3, HEY2, HNRNPA1, ZNF281, PLCD4, PTPRH, GNAI2, PHF20L1, MIF, SEPTIN11, P3H1, OSBPL7, RD3L, BOD1, CTBP1, SPON2, ECI2, PPP2CB, ALG13, ROCK2, CREB3, CIMIP6, STMN1, SPRY4, HPS1, MARCOL, ZNF44, ANO9, RPS23, CBFA2T3, HMHB1, FKBP10, ANKRD10, PALLD, DNAAF6, TBC1D30, ERI3, PPP1R18, ANKRD29, PRKACA, TGS1, MS4A3, MYH3, RRAS, FBXO28, CYCS, ADAM15, LPGAT1, CCDC152, LPCAT2, TPPP, ATP6AP2, ZNF266, SERINC4, SEMA3C, PLA2G4F, MCRIP1, RHOB, CST4, CSAG3, SNRPB, C12orf60, IMPACT, RASA1, TGM2, INPPL1, USP31, ZFP82, UBR5, GALNT10, CHST2, MARCKS, GFUS, PAPOLG, FXYD5, CAMK2N1, GALNT2, MSC, GPX4, SKP1, ANG, KRT10, RTRAF, CXorf58, MVK, CARM1, MEPE, BRINP1, DDX43, ATP6V0E2, MYG1, ULK2, BASP1, GPHB5, COL22A1, ACKR2, GNA11, GANAB, HSP90AB1, FIBP, CAPG, COL6A3, LAMTOR1, IL1R1, GJC1, ISM2, SELENON, TUSC3, PSPH, TAGLN2, MEIS3, SSR3, PPP6R3, UBXN6, CAV2, EHD2, HGS, MBTPS1, CLIC1, YWHAG, ARL2BP, AIP, SAP18, DYNLL1, HNRNPC, PTPN12, ZFYVE26, PTPN14, IGSF1, CD1E, ELAC1, ZBTB48, POLR3B, F2R, AZIN1, GCKR, ITGA5, MYEF2, AFAP1, SLC16A10, A2M, ATG9B, GPNMB, PCED1B, EXOC2, SCARB2, DNAJB13, LRRC70, OTUD6B, ELOC, CENPF, COX7B2, PAK1, TMEM204, VKORC1, ZNF596, DERL1, TMSB10, INAFM2, TMEM165, PYCR1, STIM2, CTSD, NLRC3, OAF, CSNK2A2, NFIB, SLC16A12, SMTN, PLGRKT, LAPTM4B, NRAS, PON2, ENY2, PDLIM3, ZDHHC7, MINDY1, BRI3BP, ESPNL, PCBP2, NES, CELF2, EMILIN1, ST13, JOSD1, BCAR1, ZBTB34, PLTP, SAP25, LGALS3BP, SCYL1, RBM46, RRAD, ENO1, CCS, PLAU, RPL38, EXOC3L4, PLEKHH2, HCFC1R1, RHOBTB3, LINGO4, RAC1, CFAP161, C9orf40, MT2A, SLC25A45, LOXL1, WWC2, TRIO, SPP1, ONECUT1, ERP27, FJX1, GASK1B, CLCF1, RPS19, C1QL2, NDST2, BPNT2, RGS10, GDI2, TMED10, MALRD1, TCEAL9, SNAP91, NUTM2F, TTPAL, EHD3, SPARC, ELOB, SHC1, THY1, TMED5, NPM1, DEPTOR, ADAM19, EEF1D, GPR37, TARS1, LMO3, VSIG4, IL5RA, YIPF2, C12orf71, OLA1, COL6A1, SLC9A9, FICD, FBXO32, PLEC, CCNI, HSPB7, RPTN, SLC30A3, PRDX6, AEBP1, DES, DMGDH, ZNF764, PTOV1, MORF4L2, PLAC8, ZNF706, RPL13, HS2ST1, MFAP2, SLC16A4, CLNS1A, ZNF579, TOMM40, MYO5B, TXNDC17, CRTAP, PRPF40B, IFIT3, MNAT1, CAP1, ARMC10, FLRT2, BNIP3L, PLIN3, VSIG2, CYTH3, FUNDC2, OCIAD2, MAU2, FAM91A1, GON7, PYROXD1, TIMP1, TMEM229A, PDZD11, KRT27, ACD, SMARCA1, DGKE, PLXNA1, PTK2, RANBP1, CENPV, INO80D, ZFPL1, BORCS8, SNX3, KCNJ8, CGNL1, WNT7A, KARS1, TTC8, DISP3, TNFRSF12A, VWF, IMPA1, CD68, PDE4DIP, CXCR1, GJA1, NSMCE2, MGST3, YARS1, APLP2, METTL9, ALDH16A1, RPS5, CUL4B, KLHL26, RBIS, TEAD3, DDR2, ANKRD45, PDE7A, RPL10A, ZBTB40, ZC3H12D, MAGT1, TRIQK, HPF1, COPS8, PKM, SHB, ACAT2, ANXA8, CYP2J2, OR1C1, FOXK2, MXRA5, TNFRSF18, SRP14, HMGCLL1, FCRL6, SKIL, GNAS, PEAK1, RAD21, RPS14, POLR2K, MCC, SLC4A1, EDN3, COTL1, ASPRV1, FRRS1, ANKRD61, VPS41, SOST, SH3PXD2A, PARK7, RPL5, PLCB2, TPM4, GNB1, NDUFA3, C9orf50, UBA2, RPL11, SARS1, DCUN1D2, GSTP1, SAYSD1, ACTG2, NIPSNAP2, ASAH1, PRRX1, SEMA4C, CYRIB, DYNC1I2, IL36RN, EFCAB9, HACD2, RB1CC1, SULT4A1, SLC66A3, MAD2L2, COA8, MTHFD2, MAFB, FASLG, MYH9, BZW2, METTL15, FAP, PEX10, SAE1, CCN2, MICOS10, FCGR3A, E2F5, CCT7, CYP2F1, SLBP, JAG2, NACA, ADORA2A, PRDX1, OR1J4, OR6C3, ERH, TMEM134, UGDH, MPV17, AGRN, ARFGAP3, ERN1, CD84, ALG6, TM2D2, ZNF558

Column: 41698_2025_963_MOESM2_ESM.xlsx-Data_15_WTA_univariate_stats-Unnamed_8
Genes (1643): RPL13, EFCAB13, LRRC70, ZNF44, RASA4, EIF3I, FNIP2, UBAP2, RACK1, DEK, CD59, PPP2CB, ZNF280D, CD99, CDC42, LRRC32, ADD1, ASPH, PLXND1, IKZF1, POLR2K, COLGALT1, CIART, REM2, PHF20L1, SLC5A8, ZNF407, ADAM10, SERPINB12, PLEKHG3, ARL2, OSBPL7, SMPD2, ZSCAN18, LIX1, TTC24, ADAM19, CD3D, NOTCH2, ATP6AP2, SORBS2, RANBP1, OTUD3, RAD21, RTKN, ANO6, IL3RA, FLNC, SZRD1, BCAR1, NCF4, C19orf73, SPATS2, HSPB7, BACE2, STC1, NUCB1, POLE4, C12orf71, EMC2, CDK2AP2, HEYL, PDAP1, P4HA2, SEC11A, DBI, BUD31, ZNHIT1, SMIM17, B4GALNT2, RBM18, TPI1, ATP5MK, EGFR, AIDA, UBE2E1, PARVA, ZYX, OPCML, PPIB, C1QTNF6, SERF2, SLC16A4, YBX3, OSBPL8, NUDT21, TGFB1, SPCS3, RBMX2, MRPL11, RPS19, AGBL2, CYP2J2, ATP6AP1, FBXO28, CYC1, BACE1, NOP10, ZNF112, B4GAT1, NAP1L5, LCK, COX7A2L, ERP27, TFCP2L1, PABPC1, RGS4, SST, ELOC, MTHFD2, RBIS, HNRNPA1, LIMD2, SLF2, AMIGO2, CLNS1A, PAPOLA, TTPAL, VAMP3, ITGA3, ANG, ZFYVE26, PSENEN, SHC1, ZNF428, ZMAT3, HPF1, ZDHHC7, TGFBR2, MAP4, JAG2, WFDC9, SF3B2, UBE2B, CTHRC1, ZNF749, AIM2, SNRPE, RUSC2, CYP4F22, ZFAT, SMR3A, ANKH, C1QB, PTCHD1, CLEC1A, SUMO3, TMIGD2, SPON2, GSTP1, MFNG, VAPA, BIN2, B3GALT4, GDPD3, MAU2, CALU, RARB, OR9Q1, RALY, CNN2, FASLG, GNAI2, YIF1A, DES, ZFP14, C17orf58, METTL4, RPL35, YIPF2, MMP2, ERI3, CRYAA, RPL10L, ARHGEF17, TRAPPC1, SYBU, WLS, RASSF5, CYP2F1, MOB1A, SNX4, MYOZ3, OR9A2, MAGT1, HES4, PARK7, HCFC1R1, ICE2, MAP3K20, MYEF2, ATP6V0E1, TMCO1, SPHK1, BMP1, CRHR1, PKM, CENPF, OR13H1, SPATS2L, CLTC, TNNT1, DDRGK1, CREB3, LMO3, CBFA2T3, TMEM63A, MICOS10, TMED10, CDK16, PEX10, ZNF16, CSNK2A2, SLC25A45, SEC31A, EML4, CD7, LTA4H, TCP11L1, LAPTM4B, TSPAN3, CCNI, RCAN2, SH3KBP1, MTFR1, PIGO, GJC1, COL6A3, EFCAB9, AUP1, SRP14, HSD3B7, RPS4X, TOMM40, PES1, PPP1CA, KCNJ13, BCL11B, LCN15, MYO5B, ZNF596, OCRL, DOCK7, CPNE3, FZD6, CFDP1, MARCHF7, INF2, RDX, SNRPG, CHCHD10, CRYGB, PLA2G4D, SH3PXD2B, FXYD5, JAG1, C9orf50, VIRMA, TARS1, UCN, GPR37, MRC2, RPS8, DNAJA1, MDFI, RAMP1, PFKP, GNAS, NAP1L1, ITGAV, SYNGR4, PCBD1, RNF181, MT2A, SCYL1, PPP1R18, RHOA, TEX14, TSNAXIP1, SSR3, OR5W2, RPTN, TSACC, SUMO2, VKORC1, CDC42BPB, CYB5R3, PLXDC1, INHBA, AP3S1, PTMS, ACD, MT1X, KCNJ8, FN1, INO80D, WWP1, MSLN, ADAMTS16, TAGLN, SHOC1, TEAD2, SPP1, TUBB, SOHLH1, NEK6, RD3L, TRPS1, KCNIP2, PLA2G4F, FAM32A, VPS41, CENPV, FLOT1, RRS1, CTNNB1, AFMID, ANXA2, GOLGA5, TAF13, AXL, NEFM, ESPL1, CMTM6, CTIF, RRM2B, PTPN12, TIMP3, MMRN1, MAN1C1, ACTA2, CTSL, KCNN2, ELAVL1, ANXA11, CTSZ, EIF4EBP1, ACAT2, DYNC1H1, TNNT3, NME8, THY1, UROD, TM9SF3, CDK14, DHRS3, PI16, SUV39H1, CAPNS1, LYPLA2, KLF6, CD81, CCR7, BMP8A, CCNG1, OR5H15, TENM2, YDJC, ASAH1, PPP2R2D, PDPN, ACTR2, SLBP, CAMK2N1, C1QL2, TPM4, LRRC55, ANGPTL2, CD109, ARSD, QPRT, CPA6, RPL5, ZC2HC1B, EHD3, TMEM176A, NDUFS8, ZBTB32, SERPINB8, RUNX1, EDN3, FKBP1A, RPL30, C2CD3, ZNF793, TXNDC17, SLC22A7, HAS2, TIMM44, BPHL, CCDC125, PRDX1, TKTL2, SNAP25, KCNJ11, DMAC1, COL4A2, ARHGAP1, VWF, MAP3K8, BORCS8, YWHAZ, SDCBP, CDK5R2, ANXA5, RAD54L2, COL22A1, MRPL13, PCED1B, COL5A1, IL1R1, PGM1, EPB41L2, DPY19L4, C9orf40, CLEC18C, CTSD, ERN1, ULK2, FOXJ3, ADIG, NES, ALDH16A1, VDAC2, WDR97, TNRC18, SPATA13, RPL38, SLC35E1, OR56A3, ITGA5, RER1, SPHK2, CETN2, SOX9, ZNF532, HGS, SELENON, SCD5, MT1M, RGS10, DEPTOR, SNRPB, OR6V1, C4orf50, NSMCE1, ADAM15, COL6A2, TGFBI, PPP1R1B, ALDOA, PLTP, MYO1E, FIBP, NACA, PTPN14, MYO10, GNA11, TIMP1, RB1CC1, PTCHD4, DNAJA2, SERPINB6, CYCS, TMEM170B, ADORA2A, DACT3, STX16, DNAJB13, HSPG2, COTL1, DYNC1I2, PSMD2, ANKRD10, DISP3, MASP1, PANX3, LINGO4, ARHGEF18, RMDN2, LGMN, RPS24, SEMA4D, OR10G4, LIF, SCUBE3, UBXN6, POLR3B, TXK, NPC1L1, EMP3, TBCA, TAX1BP3, EIF2D, ZBTB48, DYNC1I1, DCBLD2, TCEAL9, VSTM2B, PLCD4, SLC9A1, SFI1, SMTN, AK2, RTRAF, OR8B2, IZUMO1R, ECI2, LRRC59, ATP6V0C, VIM, COL1A1, CAMSAP2, ARMS2, CSAG3, MGST3, CBLIF, ST6GALNAC2, MTMR1, HROB, GSN, FAM20C, SLC66A3, SLC39A14, OST4, OCIAD2, TNFRSF19, TPGS2, CKAP4, TKT, SCARB2, ARHGEF40, DPP4, TXN2, MYH3, GASK1B, CAP1, CABP2, ATP6V1F, RAP1A, UBE2V1, CD1E, RUBCNL, CRTAP, SPINK2, UBN2, COMMD8, DMGDH, RAB2A, HPS1, MYG1, QKI, RTL8C, DGKE, RPL10A, C19orf81, SASH3, GJA5, CACNA1A, SNX6, DFFA, GSTO1, VSIG4, FFAR3, ARL6IP5, CNTNAP3, PLBD1, COL4A1, SRD5A3, ADGRG1, GLMP, PLXNA1, BIN1, HEXA, BLOC1S3, YWHAB, COA8, NR2F2, GYG1, APP, RAB31, COX7A1, SNX3, CCT5, CCT4, CIDEC, GFY, SEMA4C, ZNF106, CEP112, PDLIM3, IGSF22, PLXNB1, TMEM204, LRRC18, NLRC3, IL38, ELF4, TMED6, NT5DC2, CZIB, SHB, MSI1, OR1I1, SLC52A2, C22orf39, TCEAL4, FCGR3A, TM4SF4, PDE7A, MAK16, ZC3H12D, SAE1, YWHAE, LPAR2, DOCK9, NDUFV1, SERINC3, TMEM229A, ELAC1, BANF1, NDRG1, SH3PXD2A, NHLRC1, REL, PPME1, SYNRG, CELF2, CCDC174, TMED5, MINDY1, RNF139, MTDH, TOP1MT, CRYAB, TM9SF1, SLCO1A2, HIP1, WDR35, ZMAT5, HSH2D, EMP1, FUT1, SNX25, TSPAN16, PALLD, AMT, TPM1, LRRC43, HNMT, APOC1, BCL10, SOST, CFL2, DECR1, NDUFS7, ATAD1, MAP9, KLHL26, C12orf57, ROCK2, LAMTOR2, GPHB5, TNS1, DNMBP, PTRHD1, TM2D2, CCDC32, COX8A, NXN, PRDX5, HSP90AB1, THBS1, DYNLL1, PRICKLE2, SNTB1, PTOV1, RAB1B, PFN1, PLOD3, CD84, MEAF6, ID3, GALNT2, DDX43, UQCR10, MPV17, PRPS1, NRBP2, PRRC1, BGN, PDZD8, MAD2L2, HEY2, PLEKHH2, F2R, ZNF579, ADRB1, ITGA2, RASGRP1, GON7, RPL9, OAF, EIF2S3B, ZNF703, PCBP2, MAP4K1, CDH11, SETBP1, PCMT1, DCUN1D2, MTSS1, ST13, LRATD2, GPR87, ARHGAP21, HSF1, FKBP10, ACTN1, AZIN1, SGCB, MXRA5, KANK2, STMP1, DDR2, EIF3H, PRPF40B, GUCY1B1, MICAL2, EMILIN1, JKAMP, ARHGAP12, TRIO, LAMP1, VEGFD, UBE2W, INSL5, PACS1, SNX2, MYH9, RPL18, FNDC3B, MSC, LMCD1, ENC1, SIRPB2, CAPN3, NUTF2, CACUL1, LAMB1, IGFBP7, ITGB4, PIGG, PMFBP1, SH3GLB1, ATP6V1E2, SCP2, CGAS, CD200R1L, UHRF2, CNOT12, CCDC152, MCC, TPPP, C5orf46, CXorf58, ZBTB34, GRK6, WDFY1, ECE1, ACTG2, KIAA1549L, MFAP2, NPIPB2, JOSD1, DET1, HS2ST1, PAPOLG, RPL35A, FOXK2, PAPSS2, FLRT2, AKT3, DAB2, ASPRV1, CRYGA, OR2T8, CIBAR1, TNFRSF1A, SART1, TUBA1C, ANXA8, SLC2A4RG, MEMO1, NRAS, GALNT3, STIMATE, EVA1B, VASN, BLZF1, FRYL, ZNHIT6, MESP1, BLVRA, PLAG1, CXorf66, VGLL4, TMEM151A, LRP1, ELOVL4, CCDC66, SLC16A3, ULK3, TGM2, DEF6, SATB1, RHOQ, SLC16A12, EPHX3, ACTC1, TMEM200B, STYK1, CNBP, DNAJC25, SPIB, CLIC1, INTS8, ADCYAP1, RPS18, ZMYM4, VPS35, CTSA, INPPL1, RPL7A, TPM2, OR6C3, RNF130, OAT, RASA1, RTP5, COX7B2, KDM2A, LY6E, YARS1, FJX1, DLGAP4, GANAB, MFSD6L, TRHDE, SDF2L1, PRKACA, SLC25A43, ZFAND1, EFTUD2, MUC7, LSS, CAPRIN1, CA14, QSOX1, CTSH, TUSC3, COL6A1, ADAMTS2, MMP11, ITGA1, RPS3A, SSX2IP, UQCRB, B3GAT3, CCT7, MARVELD2, YBX1, SIAH1, CD63, SELENOW, CALM1, ESPNL, ASIC3, SMOC1, BASP1, YEATS2, RBBP9, PRDX6, FILIP1L, MDK, PLCB2, CFL1, CYTH1, GABARAP, USO1, ZFP36L1, FKBP9, PTPRK, AGTRAP, PAIP1, JOSD2, ACKR2, ATP5F1E, YWHAG, ORMDL3, FUNDC2, INSL6, RAN, NSMAF, MARCKSL1, WNT7A, VILL, SNX21, TMEM14C, IGSF1, RRBP1, RPL14, TNXB, CNN3, LCE2C, MYL6B, ELOB, SMIM30, SULF1, TAAR6, MDH1, SMYD3, SPRY4, FBXO2, PLEK2, SAP18, PABPC4, PARP15, IRAK1BP1, BRI3BP, HES5, PTTG1IP, CATSPERD, ATG9B, SLC30A3, TINAGL1, DKK3, EEF1D, CLASP1, OTUD6B, STC2, LAT, MXRA7, SFRP2, CIBAR2, NDST2, CD19, RAC1, AQP6, SLC26A8, TRAM1, EFR3A, APLP2, MPG, SARS1, MARCOL, CCS, DACT1, GRHPR, SERPINB10, GLCCI1, DOCK1, PCBP3, NRBP1, NCDN, PCMTD1, PNO1, CD3E, GFUS, GADD45A, RPL22, DNAAF6, ZNF708, CYTH3, ZNF37A, GBX2, CHMP2A, GNB1, KDELR1, GNAI3, KRT10, GOLIM4, TEAD3, LEPROT, DCAF13, CARM1, OR51I2, CCT3, P4HA1, NCOA3, ASIP, CCDC89, SOAT1, CAPZB, BRI3, GRM2, VCL, NKRF, TMEM179B, FLNA, DSTN, KDELR3, MECOM, CAV2, CTBP2, HEBP1, BAIAP2L1, WASHC5, ATP5F1D, VCPIP1, RPS11, MRAP2, PTDSS1, RPL8, HGSNAT, LGALS3BP, TAAR8, ZNF576, CCSER2, HDLBP, TMEM165, ENAH, GNB2, FSTL1, SBF1, IMPA1, CASP7, MTA1, SOX4, ATXN10, S100A10, C12orf60, GPX1, WRNIP1, PHC2, YIPF5, ENO1, ERRFI1, PDLIM5, TSKU, ZNF558, CEP131, SPARC, MFGE8, KTN1, SIRT3, ASB9, POSTN, RPS10, TMEM141, ANKRD45, MAFB, ATP5PD, CAPG, CALD1, TUT1, GALNT10, SNX7, SKP1, SGPP2, SORBS3, OSGIN2, RPL28, PRPF39, LASP1, HNRNPC, TMEM102, EEF1A2, OLFML1, PEAK1, PPP2R1A, MZB1, RBM46, ZFP82, TMEM134, TMEM256, RPL37, KCMF1, FAP, NME4, LOXL1, WWTR1, P3H1, DUSP3, OR4K5, CD5, ACTR3, DUSP10, TIMP2, VSIG2, KPNA5, CST4, CHI3L1, ATP6V1B2, PDZD11, LPGAT1, DERL1, MDFIC2, TMED7, ZNF764, RHOC, SPRED1, TERF1, GNA13, CTBP1, GATA2, GPX4, BZW2, SPOP, RIPK2, WDR18, NDUFA3, SDHB, ADRB3, DDX20, MARCKS, MNAT1, FEM1C, SEC61G, KRT27, PRSS23, PSMC2, CLIC4, DDIT4, CFAP161, CDC42EP3, NCOR2, LITAF, PDGFRB, MORF4L2, CARMIL1, ZNF706, AP3S2, KRT18, MAGI1, RBMS1, AKT1, ABTB1, TMEM200A, SIRPG, PACSIN2, FLT3, PPP1R14C, RPA1, GCKR, PTPN11, TLN1, UACA, FOXN1, SOX21, DCBLD1, METTL15, RHOB, NUTM2F, CD247, BIK, ZBTB40, SPECC1, HSPB1, RTN4, RPL24, ZFP36L2, RPS23, VCAN, KCNN4, S100A11, CPA3, PDLIM4, PON2, CIMIP6, OR8H3, MUC4, SLC16A10, CLTA, COL5A2, METTL9, STIM2, ADAMTS4, ARL2BP, RHOBTB3, OR1C1, MMP14, MYOT, NEK5, UBA2, SRPX2, HPRT1, HP1BP3, ESM1, A2M, DYNLRB1, RCN1, PGK1, NDUFS5, AEBP1, CEP76, MEPE, BCKDK, TSPAN15, PRRX1, NNMT, KLF7, GPNMB, RPL36A, BRINP1, SPARCL1, TAGLN2, ATG14, ECHS1, ARPC3, THBS2, BCAR3, TYW3, NKG7, APOE, PDLIM7, EXOC3L4, RPS27L, CTNS, S100A13, NACAD, FAM86B1, MAJIN, DBN1, PDIA4, TES, PTPRH, MPRIP, ITFG1, ZFPL1, TMEM230, COL9A3, FICD, RRAD, GDE1, BDH1, ARFGAP3, NT5E, SUB1, MSANTD3, ZNF524, SHH, PEX1, RPL31, PLAU, OLFM3, MEF2C, IFIT3, ZNF366, SAYSD1, HACD2, MED16, IGF2R, DAPK3, ARMC10, POLR1D, AKNA, ITGA8, PPDPF, TYROBP, PAFAH1B2, CAMK2D, TMCC1, ALG13, HSBP1L1, PHLDB1, EPHA10, PGRMC2, MGP, APIP, TIPARP, RAG1, MIF, TMEM208, NIPSNAP2, CDK2AP1, CGNL1, TPK1, NFIC, NBN, LOXL2, RPL7, ANAPC11, GNGT1, ZNF266, CUEDC2, VTI1B, TCEA1, OSBPL1A, PARPBP, COX5B, SAV1, VRTN, SHARPIN, PLGRKT, SMARCA1, GRINA, AHRR, ADAMTS14, PAF1, PDE4DIP, PTGES2, NFIB, MYL6, DPYSL3, IL36RN, CRLF2, SULT4A1, LRRC8E, EIF3E, AIP, GPI, DYNC1LI1, CYB561D1, STMN1, YAP1, CD68, TMEM65, TANC2, PLIN3, ZFAND3, GJA1, MRPL49, BOD1, TXNL1, RPS5, SPHKAP, SULF2, STAMBP, ZNF362, NETO2, TOMM5, TTC8, PSPH, SLC9A9, ENY2, VDAC1, BPNT2, RFNG, HSP90B1, UGDH, C10orf105, PAQR6, SSU72, AGXT, MCRIP1, GLYATL2, PLEC, VSIG1, SEC14L2, FLII, OPTN, LHPP, CHMP5, BNIP3L, SPIRE2, UBR5, LIG4, AP2S1, SEPTIN11, ITGB6, DNPH1, TNFRSF12A, MAP4K4, SKIL, OLA1, GSPT1, COPS5, RAB13, CT47B1, RPP25, CYRIB, ERH, RAI14, TSPO, TMSB10, ASAP1, FAM162B, CCN2, MMP7, DNAL4, FAM91A1, SERPINE1, WWC2, PRPF8, PSMA2, CTSB, RMDN1, CYP7A1, FLT3LG, LGALS1, TIE1, PPP6R3, PROZ, LAG3, DEPP1, RAD9A, CHST11, NEB, F5, BTBD17, SAP25, EIF4A1, SYVN1, CPHXL, FAM114A1, GSDMB, FRRS1, AMHR2, SEMA3C, RCN3, IPO7, ISM2, TARM1, SEC61A1, STARD3NL, OC90, MALRD1, IGBP1, HYI, HMGCLL1, TPST1, STYXL1, SERPINH1, AGRN, PRRC2A, ZNF280A, PSORS1C1, NOBOX, PKIA, RPS21, LIPA, OR1J4, NTAN1, SNAI2, ZNF329, PRKAR1A, SEC23A, MAZ, IMPACT, PEX2, GARS1, PTGFR, UBTD2, ANKRD29, MAF1, TWNK, SERINC2, IFNA14, ACSL5, OR5D14, THOC7, CAVIN3, FOXP1, KDM4D, ATP6V0E2, TRIQK, PRR7, IGFLR1, PYROXD1, GUCY1A1, EBAG9, MYL9, CLIP3, AFAP1, ARHGAP29, GINM1, SPG21, EXOC2, TMEM123, HSP90AA1, BBX, MAOB, CHST2, TNNI2, PYCR1, DNASE1L3, ZNF148, FHL3, P2RY8, YY1, MZT2B, LAMA4, SLC25A35, MELK, YWHAH, IL5RA, MSN, IL4, FCRL2, MYL12A, ITGB1, SLC4A1, FARP1, HMHB1, OLR1, MAGEB18, TATDN1, OGFOD2, SERINC4, CDH7, PKIG, ANO9, LIPN, CUL4B, TGFB1I1, SLC22A9, TPD52L2, ANKRD61, RNF157, CNP, BICRAL, DST, PTK2, STAG2, MSRB2, GALE, HIC1, TM4SF1, TNS2, SEPTIN5, HYAL1, NAGA, ATP6V1H, PPP1R14A, GPC4, C1QA, SNAP91, ESRRG, BRMS1, APEX1, PPFIBP1, CIAPIN1, KLHDC10, KDELR2, GLUL, EXT1, USP31, HGF, TNFRSF18, EGF, ALG6, FCRL6, SKP2, MEIS3, EHD2, PAK1, MVK, F8A1, RAB3D, CHP1, TBC1D30, FBXO32, ACSM3, ZNF276, RRAS, RIPK3, NUDCD1, COPS8, GDI2, NR3C1, MBTPS1, LAPTM5, INSM2, RAP1GAP2, HTRA2, SRI, TRIM71, CERCAM, ZNF281, CDK6, RPL26, BLOC1S1, NPM1, RPS9, CAPN2, NACC2, IL6ST, PABPC4L, AP2B1, CMPK1, TRPM3, CATSPER2, SPTBN1, FOXS1, DEFA4, MAGED2, P2RY14, REST, YPEL4, LDHA, ACVR1, TGS1, LAMTOR1, PSMG2, DCTD, ONECUT1, CXCR1, MTHFD1, ATP5MF, RPS20, RPL11, TOM1, APOC2, PKP2, MFSD12, SDC4, IRF2BPL, CCNL2, NSMCE2, YTHDF3, DUOX2, EVX2, CENPL, CRIP2, IFITM3, MCFD2, INAFM2, MS4A3, CLMP, PLAC8, XYLT2, ATL3, GTF2IRD1, BPIFB6, KARS1, LPCAT2, INSM1, BATF, TCIRG1, IMP4, HNRNPUL2, PGLYRP2, RPS14, E2F5, PDIA6, POLR3E, ZNF215, CLCF1, MS4A15, C17orf100, PLEKHM2, UBE2V2

Column: 41698_2025_963_MOESM2_ESM.xlsx-Data_16_WTA_multivariate-Unnamed_1
Genes (609): NPIPB2, CAPZB, FAM114A1, ZFP41, TSPAN15, TNS2, TMIGD2, COBL, ELAVL1, RGS4, OR13F1, CRYAB, BACE1, PDGFA, DAPK3, PDLIM5, PAIP1, OR1L3, CEBPD, DOCK9, IQCJ, MAP4K4, BLVRA, HTR2B, DYRK4, RBP2, MT1X, LRRC32, TIMP1, FBXO43, PTPN11, CASP7, MYOC, SCP2, BEAN1, EGF, CRLF2, AKT3, FLT3, AHSP, EIF4EBP1, RPL10, SLC22A14, BANF2, SOX21, CEP19, LCK, SLC7A6OS, TMED6, CNP, GNB2, WDR35, ZFP36L1, NDUFS7, BCL11B, TNS1, SPRY4, BORCS8, CPZ, TMEM151A, ST13, BRI3BP, NUDT17, DSCC1, ERRFI1, MYBBP1A, CCT3, BLCAP, CTNNB1, ACTG2, CLTC, ZFYVE26, MALRD1, ATP5MK, IL20, BRINP1, STRN3, MAU2, SDCBP, DEFB114, BICRAL, TTYH1, BCKDK, COX8A, CFHR3, MFSD6, FGFRL1, FHL3, APEX1, SART1, LDLRAD3, CALM1, CCDC187, TPD52L2, SSBP2, HCAR1, HSPB8, SRPX2, FER1L5, UQCC3, GDI2, LIN9, SLITRK2, MYO1E, FFAR3, B4GALNT2, MASP1, PTPRN2, KLHL41, DNAAF10, FICD, RARA, SULF1, MARCHF7, CLIC4, CD19, UVSSA, MS4A15, TSKU, COX5B, RAD9A, HGS, RDX, PHC2, TSPO, ELOB, TREML4, RIOK1, NR2C1, EIF2AK1, MARCKSL1, MYOG, UGT2B7, UBE2E1, LGALS1, AMH, APOLD1, COLGALT1, KIF21A, RTL8C, SPINT1, ZNF280D, ZNF280B, UQCRC2, VENTX, RTN4, FBXO27, MYL6B, MYL12A, NRL, PON1, MYL1, LRRTM3, SARS1, DFFA, ACTN1, PFN1, TOMM40, KANK2, STXBP5L, AP2S1, SH3BP5L, PROZ, DHRS3, TGFBI, C12orf57, SERPINE1, ELAC1, SF3B6, OCLN, CXorf58, RMDN2, DMAC1, UGDH, PKM, ITGA1, C12orf60, YIPF3, GPR26, ZNF829, TGFB1I1, BGN, DTX4, VDAC1, SPATS1, ZNF749, ATP6V1B2, ATAD1, HES4, CD81, NNMT, ATP5PF, ANO9, VWA7, GJD2, CTSA, CYSLTR1, TMEM230, SMTN, SDHB, SPG21, DEGS2, STC2, RBM46, CYC1, PBRM1, CDC42, GON7, NR2F2, ITGA5, CIDEC, ASB3, OR51G1, RAC1, MT1E, TPM2, CD5, SF3B2, MEF2C, PLIN3, DNAJC22, EIF2S3B, CENPV, ANG, CAP1, WDR18, ITGA7, RPS7, ACTC1, OR10A3, COL6A2, QKI, TRPC6, ARHGEF40, ZNF133, NUDT21, CCDC174, DYNC1I1, RTP5, SFMBT1, KCNJ14, PASD1, KLHDC1, DBN1, BRI3, VSIG2, VCL, SPIB, CALD1, FKBP10, PDAP1, FOXK2, RPS24, A1BG, ANAPC11, MUC17, WWTR1, CA14, KIF4B, ASPH, OR8J1, EEF1A2, OR2F2, SERPINB6, WDFY1, SMIM30, SMYD3, PLXND1, SOCS7, TDRD5, DMPK, BNIP3L, EIF3I, MTMR9, GPR39, IGSF8, OLIG2, TNNT3, ATP1B4, PIGG, SLC35E1, NDST2, NHLRC1, MDFIC2, RASA4, PEX1, STK32A, CNOT12, MDH1, CEBPZOS, STPG4, ADAMTS12, OR56A3, RAD51AP2, ARMC9, ZNF77, NCALD, PRKACA, ST18, C1QTNF12, PDLIM3, TSHZ1, MTFMT, MCFD2, PDE10A, DEF6, A2M, PANX3, DEPTOR, GALNT13, JAG1, COL4A1, C1QL2, CST4, RCAN2, CALHM1, SPON2, ZNF282, AQP6, TPD52L1, FLNC, OR1J4, TMEM63A, OTULINL, ANKRD29, GSN, PSORS1C2, MGP, HPDL, TMEM165, ZNF544, RUNX1, PHLDB1, PPP1R14A, CRHBP, EVA1B, RASAL2, SUSD2, FAABTP, TEAD3, MSLN, ATP8B3, BCL10, MYH9, SPACA1, GRK6, TDO2, BCORL1, FNIP2, DPH5, LIG4, PLEKHG1, MCRIP1, ARPC3, SH3PXD2B, PTPRH, GNAS, IFIT2, TOM1, ZNF397, ZNF79, YBX3, CPXM2, ATP5F1D, DCUN1D2, ABCA5, MFSD12, MEMO1, SERPINH1, YWHAH, SPRED1, COL6A1, MORF4L2, PRSS35, CRYL1, RANBP1, RMDN1, RRAD, HIPK1, TMEM229A, SNX6, CDK2AP1, IL4, OSBPL7, SH3GLB1, TGM2, CLTA, THOC6, MT2A, NKIRAS2, GDPD3, MPRIP, CDC42EP5, MMP7, CCT4, DOCK1, MICAL2, DES, UBA1, OR9A2, PDCD1, CENPC, S100A13, DECR1, RASEF, GLYATL2, NTN3, WFDC12, CREM, STC1, VRTN, RHOQ, KRT12, TXK, SLC22A2, TNFRSF18, TNFRSF19, CDADC1, CHST2, SAP18, SHC1, MPI, STX11, S100A11, KRT35, MARCKS, XKR3, ZC3H12D, COPG2, TTLL3, ADAMTS4, ARHGEF35, TXN2, OAZ3, HSPB7, PES1, TKTL2, STMN1, TLN1, IGFBP7, PPDPF, OR5H2, DNAJC25, TPM1, CENPL, NHP2, KLRK1, PMFBP1, ZNF106, TPM4, SYBU, LAMB1, MEF2B, JAK3, SMIM7, UBE2D3, AGR3, SURF2, IMP4, BMP1, SPARCL1, CHI3L1, SPATA13, SLCO1A2, MTR, CCDC32, YBX1, RASSF10, CIBAR2, CES3, EEF1AKMT1, EXOC2, LSS, DIO3, VPS41, ADGRE1, TNNI2, IFT22, TAAR6, IGF2BP3, FAM135A, SCUBE3, ZNF280A, NES, NAAA, GRM1, HOXD8, C2CD3, TACC2, TXNDC16, SELENON, CRIP2, MYL6, INIP, TMCO4, DYNC1I2, RHOC, PPP2R2A, OAF, LSM2, PDLIM7, ZNF558, CPD, UBE2V1, PRMT1, SLC26A4, ATP5MF, CYCS, HEY2, NEB, SORD, TTN, CES1, FBXO3, NDUFA12, SNRPE, SEPTIN5, PSMG2, CASD1, PLXDC1, MKNK1, NCAPG2, PAFAH1B2, CAMK1D, ACTN3, PRPF40B, IFITM3, ANKRD44, DDO, ATP6V0C, SLC35A2, PSME4, L3MBTL4, FHIP1A, RAP1GAP, CDKL2, DEFB135, ZNF37A, TRPS1, TWIST1, MTRR, RAMP1, GNRHR, NAA10, PDGFRB, COMT, CLIC1, CHSY1, ADRB3, NOL10, AKAP4, ZNF148, SNAP91, MYBPH, OLFM3, DLGAP4, ACTR3, BORCS5, KBTBD8, OGFOD2, CPA3, TBCA, ARHGAP1, TMEM204, CETN2, VGLL4, CLDN6, LAMA4, TMPRSS11D, JOSD2, UBAP1, FN1, MB21D2, KLF6, GZMB, SNAI1, VSIG4, BIN1, B3GALT4, ANGPTL2, POU3F1, LHFPL2, INAFM2, TRAT1, FARP1, MTMR1, SPA17, ATP5MC3, TUBA1C, MEF2A, WDR5B, TMEM141, S100A1, TNNT1, ALKBH6, ZNF626, CNN3, LRRC8D, OTUD3, TMEM25, ACTA2, NCF4, QARS1, MGAM2, NAP1L5, KARS1, METTL4, ALDOA, FLNA
